Gene lists read by software from the paper's tables and supplementary files (Rummagene). Names were converted to human gene symbols, whatever the organism studied; row order is not kept.

Genes (15): ZNF12 UBE4A DIS3 THBS1 PDHX SP140L BCLAF1 OR52N1 KARS1 ERBB4 ALDH1L2 SCN8A PDE6C COG3 CLCN1
Column: oncotarget-08-80416.nxml--Gene
Caption: We found that 0.18% (15/8247) of genes showed variations, all missense (94% SNV, **6**)  Mutated genes in non-responder group of osteosarcoma patients and their chromosomal location and biological processALDH1L2BCLAF1CLCN1COG3DIS3ERBB4KARSOR52N1PDE6CPDHXSCN8ASP140LTHBS1UBE4AZNF12

Paper: PMC5655208
